Paper: PMC12664514
Gene lists read by software from the paper's tables and supplementary files (Rummagene). Names were converted to human gene symbols, whatever the organism studied; row order is not kept.

Column: mmc1.docx-1-Targets
Genes (302): ABCB1, ABCC1, ABCG2, ABL1, ACE2, ACHE, ACVRL1, ADA, ADAM10, ADAMTS4, ADAMTS5, ADCY10, ADK, ADORA1, ADORA2A, ADORA3, ADRA2A, ADRA2C, ADRB3, AGTR1, AHR, AKR1A1, AKR1B1, AKR1B10, AKR1C1, AKR1C2, AKR1C3, AKR1C4, AKT1, ALK, ALOX12, ALOX15, ALOX5, ALOX5AP, AMPD1, AMPD2, AMPD3, AMY1A, AMY2A, APEX1, APP, AR, ARG1, ASF1A, AURKA, AURKB, AVPR2, AXL, BACE1, BACE2, BCHE, BCL2L2, BDKRB1, BMP1, BRAF, CA1, CA12, CA13, CA14, CA2, CA3, CA4, CA5A, CA5B, CA6, CA7, CA9, CALCRL, CAMK2B, CASP1, CASP3, CASP6, CASP7, CASP8, CBR1, CCNB3, CCNE2, CCR1, CD38, CDA, CDC25A, CDK1, CDK2, CDK4, CDK5R1, CDK6, CFTR, CPA1, CSNK2A1, CTNNB1, CTSA, CTSB, CTSD, CTSL, CTSS, CXCR1, CXCR2, CYP17A1, CYP19A1, CYP1B1, CYP24A1, DAPK1, DNM1, DPP4, ECE1, EGFR, EIF2AK2, EPHA1, EPHA2, EPHA3, EPHA4, EPHA5, EPHA7, EPHA8, EPHB1, EPHB2, EPHB3, EPHB4, EPHX2, ESR1, ESR2, ESRRA, ESRRB, F2, FDFT1, FLT1, FLT3, FNTA, FOLH1, FUCA1, FYN, GCGR, GLO1, GPER1, GPR35, GRK6, GSK3A, GSK3B, HAO2, HCAR2, HDAC1, HDAC2, HDAC3, HDAC6, HDAC8, HNF4A, HPRT1, HSD11B1, HSD11B2, HSD17B1, HSD17B2, HSP90AA1, HSPA1A, HTR2B, IDO1, IGF1R, IL2, IMPDH1, IMPDH2, ITGAL, ITK, JAK1, JAK2, JAK3, KCNA5, KDM4E, KDM5A, KDR, KIT, LANCL2, LCK, LRRK2, LTA4H, LTB4R, LYPLA1, LYPLA2, MAOA, MAOB, MAP2K1, MAPK3, MAPK9, MAPT, MCL1, MDM2, MELK, MET, MKNK2, MME, MMP1, MMP12, MMP13, MMP14, MMP2, MMP3, MMP7, MMP8, MMP9, MPG, MPO, MYLK, NAE1, NEK2, NEK6, NEU2, NEU4, NMUR2, NOS2, NOX4, NPC1L1, NQO2, NR1H2, NR1H3, NR3C1, NR3C2, NTRK2, NUAK1, ODC1, OPRD1, OPRM1, P2RX3, PARP1, PDE10A, PDE2A, PDE5A, PDK1, PFKFB3, PIK3CA, PIK3CD, PIK3CG, PIK3R1, PIM1, PIM2, PINK1, PITRM1, PKN1, PLA2G1B, PLG, PLK1, PNP, POLA1, PPARA, PPARD, PPARG, PRKCA, PRKCH, PRKDC, PTAFR, PTGDR, PTGER1, PTGER2, PTGER3, PTGER4, PTGES, PTGFR, PTGIR, PTGS2, PTK2, PTPN1, PTPRG, PTPRS, PYGL, QPCTL, ROCK1, ROCK2, RORA, ROS1, RPS6KA3, RPS6KB1, RXRA, RXRB, RXRG, SERPINA6, SERPINE1, SGK1, SHBG, SIGMAR1, SLC22A12, SLC29A1, SLC5A2, SLC6A4, SRC, SRD5A2, ST6GAL1, STAT6, STS, SYK, TBXA2R, TDP1, TERT, TGM2, TLR4, TNF, TNKS, TNKS2, TOP1, TOP2A, TP53, TTR, TYMS, TYR, WEE1, XDH
